Paper: PMC9036134 (part 5 of 32)
Gene lists read by software from the paper's tables and supplementary files (Rummagene). Names were converted to human gene symbols, whatever the organism studied; row order is not kept.

Column: mmc2.xlsx-TableS1-Unnamed_12
Caption: uninfected controls. Among different sets of DEGs identified over time in females and males (**Tables S1**)  Table S1. Female ferrets: Differentially expression genes, related to Figure 2
Genes (500): ABCA8, ABLIM2, ACAA2, ACOXL, ACP3, ACSS1, ADAMTS13, ADAMTSL1, ADCYAP1R1, ADGRF5, ADORA3, ADTRP, AJUBA, ALPK1, ANKLE1, ANLN, ANO10, ANTXR1, ANXA1, AQP9, AR, ARC, ARHGAP11A, ARHGEF10L, ARHGEF26, ASF1B, ASPM, ATP11B, ATP2B4, ATP6V0D2, ATP9A, AURKB, AUTS2, AZIN2, B3GNT5, B4GALNT3, BARD1, BCAS1, BCL2L2, BCR, BDH1, BEND7, BHLHA15, BMP2, BMP4, BMX, BPI, BZW2, C19orf38, C1RL, C3, C6orf132, CACNA1D, CAPN5, CARD9, CATIP, CCDC158, CCDC175, CCDC8, CCDC83, CCL24, CCL5, CCN2, CCNA2, CCNB2, CCNB3, CCNF, CCR2, CCR3, CCR5, CCR9, CD14, CD177, CD1D, CD93, CDC20, CDC25A, CDC25C, CDC45, CDC6, CDCA2, CDCA3, CDCA8, CDH11, CDK1, CDKN2A, CENPE, CENPF, CENPH, CENPI, CENPL, CENPN, CENPW, CEP55, CES2, CFL2, CHCT1, CHIT1, CHST2, CITED1, CKAP4, CLDN1, CLEC4D, CLEC4E, CLMP, CLSPN, CNIH3, COL4A2, COLGALT2, COXFA4L2, CP, CPA3, CPNE2, CRISP3, CST7, CTH, CXCL8, CXCR3, CYB5R2, CYP2B6, CYP4F8, DAGLA, DCK, DCSTAMP, DDIAS, DENND2B, DEPDC1, DEPDC1B, DERL3, DGLUCY, DHDH, DHRS7, DIAPH3, DKKL1, DLGAP5, DMRTC2, DMXL2, DNAH17, DNAI4, DNTT, DOCK7, DPEP2, DRC1, DSCC1, DTL, DTNA, DTX1, DUS2, DUSP1, DUSP4, E2F1, E2F3, E2F7, E2F8, EGF, ELL2, EMILIN2, ENPP2, ENPP3, ENPP7, EPHA1, ERBB3, ERCC6L, ERG, ERGIC1, ESAM, ESPL1, ETV1, EXO1, F12, FABP3, FAM20A, FAM20C, FANCE, FANCM, FASLG, FBXO27, FCRLA, FGF10, FGF12, FGF9, FHL2, FKBP11, FKBP1B, FKBP5, FLVCR2, FN1, FOXM1, FRAT2, FST, G0S2, GALNT3, GALR1, GGH, GINS1, GMPR, GNAI1, GNB3, GNB5, GPR55, GPR68, GRIN2B, GRINA, GSDME, GSS, GTSE1, GZMA, GZMB, GZMH, HAVCR2, HFE, HGF, HIRIP3, HK3, HMMR, HNRNPLL, HPGD, HRH2, HROB, HS3ST1, HSP90B1, HTRA1, ID3, IDH2, IFIT2, IGF2, IL18, IL18RAP, IL1R1, IL25, IL5RA, IQGAP3, IRF7, IRS1, ISG20, ITGA7, JCHAIN, JDP2, KCNC4, KCNJ15, KDR, KIF11, KIF14, KIF15, KIF18B, KIF22, KIF2C, KIFC1, KLF15, KLRK1, KNTC1, KRT19, LAG3, LCN2, LGALSL, LGR4, LIMCH1, LITAF, LMAN1, LMNB1, LRFN4, LRG1, LRP1, LRP2, LTC4S, LTF, MAB21L3, MAFF, MAL, MAOA, MAP3K6, MAPK6, MATN2, MBOAT2, MCC, MCIDAS, MCM10, MCM2, MCM4, MCM6, MEX3B, MGAM, MGAT5B, MGST1, MICALL2, MINDY4, MISP, MITF, MME, MMP13, MMP14, MMP27, MMP8, MMP9, MPDZ, MPL, MRAS, MS4A2, MYF6, MYH10, MYOF, MYRFL, MZB1, NACC2, NCAPG2, NCAPH, NCF4, NDST3, NEK2, NEK6, NEO1, NHSL2, NIBAN1, NKG7, NOTCH3, NRP2, NUF2, NXN, OLFM1, OR51E2, OSBPL3, OSCAR, OTOF, OTOP3, OTX1, OXCT1, PABPC1L, PADI4, PARPBP, PAX8, PCDH9, PDCD1, PDE5A, PDGFB, PDLIM4, PFKFB3, PFKFB4, PGLYRP1, PHF14, PIDD1, PIF1, PKIA, PLCD3, PLCL1, PLEKHA6, PLEKHB1, PLK1, PLOD1, PLPPR5, PM20D1, PMEPA1, PNP, POFUT3, POLQ, POU2F3, PPP1R14A, PPP1R3B, PRC1, PRF1, PRKCI, PROK2, PROM2, PRR11, PRSS57, PRXL2B, PTPN4, PTPRN2, PYCARD, RAB19, RAB3D, RAB7B, RAD54L, RARRES1, RASL12, RBP1, RECQL4, RETN, RGS10, RGS7BP, ROGDI, RRBP1, RSPO3, RUFY4, RYK, S100A12, S100A2, S100A4, S100A8, S100P, SACK1D, SARDH, SBSN, SCN9A, SCUBE3, SDC3, SEC14L5, SELENOM, SEMA6B, SEPTIN12, SERPINB1, SERPINB10, SGCB, SGO2, SHCBP1, SHROOM3, SHTN1, SIX5, SKA1, SLAMF7, SLC13A5, SLC15A3, SLC16A7, SLC1A4, SLC1A5, SLC20A2, SLC22A15, SLC26A8, SLC31A2, SLC36A2, SLC38A12, SLC39A4, SLC41A2, SLC4A10, SLC6A12, SLC7A8, SLCO4C1, SLCO5A1, SLITRK1, SLITRK2, SMOX, SMPDL3A, SNAI1, SNAP91, SNX7, SOCS1, SOCS3, SORBS2, SORCS2, SPAG5, SPATS2, SPATS2L, SPC24, SPC25, SPINT1, SPP1, SRGAP3, STAB1, STBD1, STON2, STRA8, SYT8, SYTL2, SYTL3, TAC1, TAL1, TBX18, TCN1, THY1, TIAM2, TK1, TLR4, TLR5, TMEM106A, TMEM170B, TMEM196, TNFRSF17, TNFRSF8, TNS1, TNS3, TOP2A, TP53INP2, TPX2, TRAM2, TRIM14, TRMT10C, TRPV4, TSPAN8, TUBB2B, TUBB6, TXNDC5, TYMS, UBE2T, UHRF1, VCAN, WDR62, WNT1, XDH, XPNPEP2, YES1, ZBTB16, ZDHHC19, ZNF157, ZNF367, ZNF536, ZNF662, ZNF667, ZNF703, ZP3, ZSCAN10, ZWINT

Column: mmc2.xlsx-TableS1-Unnamed_13
Caption: uninfected controls. Among different sets of DEGs identified over time in females and males (**Tables S1**)  Table S1. Female ferrets: Differentially expression genes, related to Figure 2
Genes (378): ABCA8, ACAA2, ACOXL, ACP3, ACSS1, ADAMTS13, ADAMTSL1, ADGRF5, ALPK1, ANKLE1, ANLN, ANO10, ANXA1, AQP9, ARHGAP11A, ARHGEF10L, ASF1B, ASPM, ATP11B, ATP2B4, ATP9A, AURKB, BARD1, BCAS1, BCL2L2, BDH1, BHLHA15, BMX, BPI, C19orf38, C1RL, C3, C6orf132, CARD9, CATIP, CCDC83, CCL24, CCL5, CCNA2, CCNB2, CCNB3, CCNF, CCR2, CCR5, CD14, CD177, CD93, CDC20, CDC25A, CDC25C, CDC45, CDC6, CDCA2, CDCA3, CDCA8, CDH11, CDK1, CDKN2A, CENPE, CENPF, CENPH, CENPI, CENPL, CENPN, CENPW, CEP55, CES2, CHCT1, CHIT1, CKAP4, CLDN1, CLEC4D, CLEC4E, CLMP, CLSPN, COL4A2, CP, CPA3, CPNE2, CRISP3, CST7, CTH, CXCL8, CXCR3, CYP4F8, DAGLA, DCK, DDIAS, DEPDC1, DEPDC1B, DERL3, DGLUCY, DHDH, DIAPH3, DKKL1, DLGAP5, DMRTC2, DMXL2, DNAH17, DNAI4, DOCK7, DPEP2, DRC1, DSCC1, DTL, DUS2, DUSP1, DUSP4, E2F1, E2F3, E2F7, E2F8, ELL2, EMILIN2, ENPP2, ENPP3, EPHA1, ERBB3, ERCC6L, ERG, ERGIC1, ESPL1, EXO1, FABP3, FAM20A, FAM20C, FANCE, FANCM, FASLG, FGF10, FHL2, FKBP11, FKBP5, FLVCR2, FN1, FOXM1, G0S2, GALNT3, GGH, GINS1, GNB3, GPR55, GPR68, GRIN2B, GRINA, GSS, GTSE1, GZMA, GZMB, GZMH, HAVCR2, HFE, HGF, HK3, HMMR, HNRNPLL, HPGD, HROB, HSP90B1, HTRA1, IDH2, IGF2, IL18, IL18RAP, IL1R1, IQGAP3, IRS1, ISG20, ITGA7, JCHAIN, JDP2, KCNC4, KCNJ15, KIF11, KIF14, KIF15, KIF18B, KIF22, KIF2C, KIFC1, KLF15, KLRK1, KNTC1, LAG3, LCN2, LIMCH1, LITAF, LMAN1, LMNB1, LRG1, LRP1, LRP2, LTC4S, LTF, MAB21L3, MAFF, MAL, MAOA, MAP3K6, MCIDAS, MCM10, MCM2, MCM4, MCM6, MEX3B, MGAM, MGAT5B, MGST1, MICALL2, MINDY4, MISP, MITF, MME, MMP13, MMP27, MMP8, MMP9, MRAS, MS4A2, MYH10, MYOF, MYRFL, MZB1, NACC2, NCAPG2, NCAPH, NCF4, NEK2, NEK6, NEO1, NHSL2, NIBAN1, NKG7, NRP2, NUF2, NXN, OLFM1, OR51E2, OSBPL3, OSCAR, OTOF, OTOP3, OXCT1, PABPC1L, PADI4, PARPBP, PAX8, PDCD1, PDLIM4, PFKFB3, PFKFB4, PGLYRP1, PIDD1, PIF1, PLCD3, PLEKHB1, PLK1, PLOD1, PLPPR5, PM20D1, PNP, POLQ, POU2F3, PPP1R3B, PRC1, PRF1, PRKCI, PROK2, PROM2, PRR11, PRSS57, PTPN4, PTPRN2, PYCARD, RAB19, RAB3D, RAB7B, RAD54L, RARRES1, RASL12, RECQL4, RETN, RGS7BP, ROGDI, RRBP1, RSPO3, RUFY4, S100A12, S100A2, S100A4, S100A8, S100P, SACK1D, SBSN, SCN9A, SELENOM, SEMA6B, SEPTIN12, SERPINB1, SERPINB10, SGO2, SHCBP1, SHROOM3, SHTN1, SIX5, SKA1, SLAMF7, SLC13A5, SLC15A3, SLC16A7, SLC1A4, SLC1A5, SLC22A15, SLC26A8, SLC31A2, SLC36A2, SLC38A12, SLC39A4, SLC41A2, SLC4A10, SLC6A12, SLC7A8, SLCO4C1, SLCO5A1, SLITRK2, SMPDL3A, SNAI1, SNAP91, SNX7, SOCS3, SORCS2, SPAG5, SPATS2, SPATS2L, SPC24, SPC25, SPINT1, SPP1, SRGAP3, STAB1, STBD1, STRA8, SYT8, SYTL2, SYTL3, TCN1, THY1, TIAM2, TK1, TLR4, TLR5, TMEM106A, TMEM170B, TNFRSF17, TNFRSF8, TNS1, TNS3, TOP2A, TP53INP2, TPX2, TRAM2, TRIM14, TRPV4, TSPAN8, TUBB6, TXNDC5, TYMS, UBE2T, UHRF1, VCAN, WDR62, XDH, XPNPEP2, YES1, ZBTB16, ZNF367, ZP3, ZWINT

Column: mmc2.xlsx-TableS1-Unnamed_14
Caption: uninfected controls. Among different sets of DEGs identified over time in females and males (**Tables S1**)  Table S1. Female ferrets: Differentially expression genes, related to Figure 2
Genes (122): ABLIM2, ADCYAP1R1, ADORA3, ADTRP, AJUBA, ANTXR1, AR, ARC, ARHGEF26, ATP6V0D2, AUTS2, AZIN2, B3GNT5, B4GALNT3, BCR, BEND7, BMP2, BMP4, BZW2, CACNA1D, CAPN5, CCDC158, CCDC175, CCDC8, CCN2, CCR3, CCR9, CD1D, CFL2, CHST2, CITED1, CNIH3, COLGALT2, COXFA4L2, CYB5R2, CYP2B6, DCSTAMP, DENND2B, DHRS7, DNTT, DTNA, DTX1, EGF, ENPP7, ESAM, ETV1, F12, FBXO27, FCRLA, FGF12, FGF9, FKBP1B, FRAT2, FST, GALR1, GMPR, GNAI1, GNB5, GSDME, HIRIP3, HRH2, HS3ST1, ID3, IFIT2, IL25, IL5RA, IRF7, KDR, KRT19, LGALSL, LGR4, LRFN4, MAPK6, MATN2, MBOAT2, MCC, MMP14, MPDZ, MPL, MYF6, NDST3, NOTCH3, OTX1, PCDH9, PDE5A, PDGFB, PHF14, PKIA, PLCL1, PLEKHA6, PMEPA1, POFUT3, PPP1R14A, PRXL2B, RBP1, RGS10, RYK, SARDH, SCUBE3, SDC3, SEC14L5, SGCB, SLC20A2, SLITRK1, SMOX, SOCS1, SORBS2, STON2, TAC1, TAL1, TBX18, TMEM196, TRMT10C, TUBB2B, WNT1, ZDHHC19, ZNF157, ZNF536, ZNF662, ZNF667, ZNF703, ZSCAN10

Column: mmc6.xlsx-TableS5-Table_S5_Female_ferrets_MEGENA_network_module_composition
Caption: with increased granularity. We performed MEGENA on the transcriptomic data corresponding to each sex (**Tables S5**)  Table S5. Female ferrets: MEGENA network module composition, related to Figure 4
Genes (2358): AAAS, AARS2, AATF, ABCA6, ABCB9, ABCC1, ABCC4, ABCC5, ABCC6, ABCD1, ABCG1, ABCG2, ABHD14A, ABHD2, ABHD8, ACAD11, ACAD8, ACAP3, ACOT9, ACOX1, ACOX2, ACOX3, ACSF2, ACSL4, ACSS3, ACTL6B, ACTR2, ACTR3C, ACYP2, ADA2, ADAM15, ADAM19, ADAMTS13, ADAMTS14, ADAMTSL5, ADAR, ADAT1, ADAT2, ADCK2, ADCY4, ADCYAP1R1, ADD3, ADGRE2, ADGRE5, ADGRF3, ADGRG5, ADGRG6, ADGRL3, ADH4, ADH5, ADHFE1, ADIPOR2, ADISSP, ADK, ADORA3, ADRB2, ADSS1, AEN, AGK, AGPAT3, AGPAT4, AGPAT5, AGRN, AGTPBP1, AGTRAP, AHCTF1, AHCYL1, AHCYL2, AHR, AHRR, AIDA, AKAP7, AKNA, ALAS1, ALDH1A1, ALDH3A2, ALDH5A1, ALDH6A1, ALDOB, ALG13, ALG6, ALOX12, ALPK1, AMOTL2, ANAPC5, ANGPTL6, ANK3, ANKFY1, ANKRD13A, ANKRD13B, ANKRD22, ANKRD23, ANKRD40, ANKRD66, ANKS1A, ANO8, ANPEP, ANXA9, AOAH, AP1AR, AP3B1, AP3M2, AP3S2, APBB1, APH1B, APOA2, APOF, APOL5, APOM, AQP3, ARAP2, ARAP3, ARC, ARCN1, AREL1, ARF4, ARF5, ARGLU1, ARHGAP1, ARHGAP15, ARHGAP17, ARHGAP26, ARHGAP27, ARHGAP29, ARHGAP30, ARHGAP33, ARHGAP39, ARHGDIB, ARHGEF11, ARHGEF2, ARHGEF40, ARID2, ARID5A, ARL11, ARL14, ARMH3, ARRB2, ARRDC3, ARSB, ARSD, ARVCF, ASAP1, ASAP2, ASB2, ASCC3, ASH2L, ASNS, ASNSD1, ASXL1, ATAD1, ATF3, ATF7IP, ATG101, ATG13, ATG14, ATG4C, ATG9A, ATL3, ATP10A, ATP11B, ATP13A1, ATP2B1, ATP6V0A2, ATP6V0E2, ATP6V1F, ATP8B1, ATP8B4, ATXN7, ATXN7L3B, AUNIP, AXL, AZI2, B3GALNT2, B3GNT2, B3GNT3, B3GNT4, B4GALT3, B4GALT6, B9D1, B9D2, BACE1, BAG3, BAG4, BAHCC1, BAK1, BANP, BATF, BATF2, BATF3, BAZ1A, BAZ2B, BBS2, BBS7, BBS9, BCAP31, BCAS3, BCAT1, BCL2, BCL2L12, BCL2L13, BCL2L14, BCL3, BCL9, BCL9L, BDH2, BEX4, BFAR, BHLHE40, BIN1, BIRC3, BIRC5, BKGD, BLM, BLMH, BLOC1S5, BLOC1S6, BLTP3A, BMAL2, BMP2K, BOK, BRAF, BRCC3, BRD2, BRIP1, BRME1, BRPF1, BST2, BTC, BUD13, C11orf52, C12orf71, C14orf119, C16orf54, C1QTNF6, C1orf52, C1orf56, C21orf91, C2CD2, C2CD5, C3orf18, C3orf38, C4orf33, C4orf36, C5orf22, C9orf72, CA13, CA4, CAAP1, CAB39, CAB39L, CACFD1, CACNA1A, CACNA1H, CACNB1, CACUL1, CADM1, CADM4, CALCOCO2, CALCR, CALR, CAMK2D, CAMK2G, CAMKMT, CAMSAP3, CAPG, CAPN10, CAPN3, CAPNS1, CAPSL, CARD14, CARD9, CARF, CARS1, CARS2, CASC3, CASKIN2, CASP10, CASP12, CASP7, CASP8, CASP8AP2, CASP9, CASS4, CAST, CASTOR1, CASZ1, CBX4, CBY2, CC2D1A, CCAR1, CCDC107, CCDC120, CCDC127, CCDC134, CCDC154, CCDC186, CCDC191, CCDC24, CCDC39, CCDC40, CCDC50, CCDC57, CCDC77, CCDC86, CCDC88A, CCDC91, CCDC97, CCKBR, CCL8, CCM2L, CCND3, CCNE1, CCNE2, CCNL1, CCNQ, CCNY, CCR2, CCR3, CCR5, CCR8, CCSER2, CD101, CD14, CD164, CD1D, CD244, CD300E, CD302, CD47, CD5L, CD69, CD7, CD80, CD81, CD83, CD86, CDA, CDC14A, CDC14B, CDC25B, CDC25C, CDC42EP2, CDC42EP3, CDC42EP4, CDH17, CDH20, CDHR3, CDHR5, CDK17, CDK2, CDK5, CDK5R1, CDK8, CDKN2AIP, CDV3, CELF2, CELSR2, CELSR3, CENPU, CEP120, CEP128, CEP135, CEP162, CEP170, CEP44, CEP70, CEP78, CERS6, CFAP20, CFAP298, CFAP418, CFAP69, CFAP70, CFAP97, CFLAR, CGAS, CHAD, CHAF1B, CHCT1, CHD1, CHEK2, CHGB, CHMP5, CHMP6, CHORDC1, CHRNB1, CHRNE, CHST1, CHST15, CHSY1, CHURC1, CIAO2B, CIBAR1, CILK1, CISH, CKMT2, CKS1B, CLASP2, CLCC1, CLCF1, CLCN3, CLDND1, CLEC10A, CLEC16A, CLEC1A, CLEC2D, CLEC7A, CLGN, CLIC5, CLINT1, CLIP1, CLPS, CLTA, CLTRN, CMPK2, CMTR1, CMTR2, CMYA5, CNIH2, CNNM4, CNOT11, CNOT8, CNP, CNPY3, CNTF, CNTLN, COG4, COL17A1, COL4A2, COLQ, COMMD3, COMMD7, COMMD9, COMP, COPG1, COPG2, COPS3, COPS6, COPS7A, COPZ2, COQ2, COQ3, CORO6, COX15, COX20, COX6A2, CPAP, CPD, CPEB3, CPQ, CPT2, CPTP, CRACR2A, CRACR2B, CREBRF, CREBZF, CRHBP, CRKL, CRNKL1, CROT, CRTAM, CRTC3, CRYBG3, CRYZL1, CS, CSF1, CSNK1E, CSNK1G2, CSNK2A2, CSNK2B, CSPG5, CSRNP1, CTBS, CTDNEP1, CTDSP2, CTLA4, CTNNAL1, CTRL, CTSB, CTSO, CTTN, CX3CR1, CXCL10, CXCL11, CXCL14, CXCL8, CXCL9, CXCR3, CXXC1, CYB5R1, CYBB, CYP17A1, CYP27B1, CYP2B6, CYSLTR1, CYTH4, DAGLA, DBN1, DBR1, DCAF17, DCBLD2, DCDC2B, DCST2, DCTN2, DCUN1D3, DDB2, DDO, DDX23, DDX24, DDX31, DDX39A, DDX3X, DDX46, DDX55, DDX56, DDX59, DDX60, DEAF1, DEDD2, DEF6, DENND1A, DENND3, DENND4B, DENND6B, DEPP1, DERL2, DESI1, DESI2, DET1, DGKH, DHCR7, DHDH, DHRS7, DHRS9, DHX16, DHX38, DHX40, DHX57, DHX58, DHX8, DISP1, DLG4, DLGAP4, DMD, DNAJA2, DNAJB1, DNAJB11, DNAJB12, DNAJC13, DNAJC17, DNAJC18, DNM1L, DNMT3B, DNPEP, DOCK10, DOCK7, DOCK8, DONSON, DOP1B, DPEP1, DPP9, DPYSL2, DR1, DRAM1, DRC4, DSN1, DTNBP1, DTX3L, DTX4, DUSP16, DUSP3, DUSP5, DUSP6, DUSP7, DYM, DYNC1H1, DYNC2I2, DYNLT1, DYNLT3, DYRK1A, DZANK1, DZIP1, EBF4, ECPAS, ECSIT, EDAR, EDARADD, EDEM2, EDNRA, EEA1, EED, EEF1AKMT1, EEF1AKMT3, EFCAB5, EFCAB7, EFCAB8, EFNB2, EFTUD2, EGFL6, EGR2, EHD1, EHD4, EIF2AK2, EIF2AK4, EIF2B1, EIF2B4, EIF4E2, EIF6, ELAC1, ELANE, ELF1, ELF2, ELF4, ELMO1, ELMO2, ELOVL5, ELP3, ELP6, EMB, EMC1, EMC2, ENPP4, ENPP5, ENSA, ENTPD1, ENTPD2, ENTPD4, EPB41L2, EPB41L3, EPC2, EPHB6, EPHX3, EPN2, EPO, EPSTI1, ERAP1, ERAP2, ERCC1, ERCC6, ERGIC3, ERP29, ERRFI1, ESR1, ESRP1, ESS2, ESYT3, ETFDH, ETNK1, ETV2, ETV6, ETV7, EXOC2, EXOC6B, EXOG, EXOSC8, EXT1, EZR, F12, FAAH, FABP9, FADD, FAF1, FAF2, FAIM, FAM114A2, FAM117B, FAM120B, FAM120C, FAM131B, FAM13A, FAM162A, FAM184A, FAM185A, FAM193B, FAM20B, FAM217B, FAM227B, FAM234B, FAM3A, FAM3B, FAM78A, FAN1, FANCB, FAP, FAR1, FAR2, FAS, FBH1, FBRS, FBXL14, FBXL17, FBXO33, FBXO34, FBXO7, FCER1G, FCGBP, FCHO1, FCHSD2, FCRL2, FCRL3, FDFT1, FDXR, FERRY3, FES, FGL2, FHIP2A, FIG4, FIRRM, FKBP14, FKBP15, FKBP1B, FKBP2, FKBP9, FLACC1, FLI1, FLOT1, FLVCR2, FMNL1, FMNL2, FMO5, FMR1, FN3K, FNIP2, FOS, FOSB, FOXJ2, FOXP3, FRA10AC1, FRMD5, FRMD8, FSTL1, FUBP1, FUCA2, FUNDC1, FUT4, FYB1, FZD7, GABARAP, GABPB1, GADD45B, GAL3ST4, GALC, GALK2, GALNT3, GALT, GANAB, GANC, GAREM1, GAS6, GATAD2A, GATD1, GATM, GBF1, GBP6, GCFC2, GCNA, GCNT1, GCSH, GDA, GDAP2, GDI1, GDPGP1, GEM, GFM2, GINS3, GINS4, GIT1, GLCE, GLG1, GLT1D1, GLTP, GLTPD2, GLYR1, GMNN, GMPPA, GMPS, GNA11, GNA13, GNA14, GNB4, GNPDA2, GNS, GOLGA7B, GOLIM4, GORASP2, GPA33, GPAT4, GPATCH11, GPBP1L1, GPC2, GPD2, GPLD1, GPR132, GPR25, GPR31, GPR33, GPR68, GPRASP1, GPT2, GRIPAP1, GRK3, GRK5, GRPEL2, GRTP1, GSDMD, GSDME, GSE1, GTF2A1, GTF2B, GTF3A, GTF3C3, GTF3C5, GTPBP8, H1-0, H3-3B, HACL1, HAL, HAT1, HAUS1, HAUS8, HBEGF, HCAR1, HCFC1, HCFC2, HCLS1, HDAC1, HDAC3, HDAC6, HDDC2, HDHD2, HEATR5A, HEATR5B, HECA, HECTD3, HECW2, HELLS, HELQ, HELZ2, HERC5, HERC6, HERPUD1, HES4, HEXD, HHEX, HIC1, HIF3A, HIP1, HIPK3, HIVEP3, HJURP, HK2, HLA-DMA, HLTF, HLX, HMCES, HMGA2, HMGXB3, HMOX1, HNF1B, HNRNPF, HNRNPH1, HNRNPH3, HOMER3, HOOK2, HOOK3, HP1BP3, HPD, HPF1, HPN, HRH4, HSD17B1, HSD17B4, HSDL1, HSF2BP, HSF4, HSH2D, HSP90B1, HSPA5, HSPB1, HSPH1, HTATSF1, HYCC2, HYLS1, HYOU1, IARS2, IBTK, ICAM1, IDO1, IER2, IER3, IER5, IFI27, IFI30, IFI44, IFI44L, IFIH1, IFIT2, IFIT3, IFIT5, IFT25, IFT52, IFT57, IFT81, IGFBP4, IGFBP6, IGSF10, IGSF11, IGSF22, IGSF3, IKZF2, IKZF4, IL10, IL13RA1, IL16, IL17REL, IL22RA1, IL23A, IL27, IL2RA, IL33R, IL40, IL4I1, IL5RA, IL6, IL7, IMMT, IMPDH1, IMPG2, ING2, INO80E, INPP5F, INPP5J, INSIG1, INSR, INSYN2B, INTS13, INTS8, INTS9, IP6K1, IP6K3, IPCEF1, IPO13, IPPK, IQCE, IQGAP2, IQUB, IRAK2, IRF1, IRF2, IRF2BP2, IRF3, IRF5, IRF7, IRF9, IRS1, ISG15, ISG20, ISLR, IST1, ISYNA1, ITGA10, ITGA4, ITGA5, ITGAE, ITGB3BP, ITGB7, ITPKA, ITPKB, ITPR1, ITPRID2, ITPRIP, ITPRIPL2, IVNS1ABP, IWS1, JADE2, JAG1, JAK1, JAK2, JAKMIP1, JAML, JCAD, JMJD6, JOSD2, JPH3, JPT1, JUNB, KALRN, KANSL1L, KAT2A, KATNB1, KBTBD3, KCMF1, KCNA2, KCNAB2, KCNJ11, KCNK13, KCP, KCTD13, KCTD21, KCTD6, KCTD7, KDM2B, KDM3B, KDM4A, KEAP1, KHDRBS1, KHDRBS3, KHSRP, KIAA0319, KIAA0319L, KIAA1143, KIAA2012, KIDINS220, KIF12, KIF1A, KIF26A, KIF3A, KIF5B, KIF5C, KIF9, KLC1, KLC2, KLF15, KLF3, KLF6, KLF7, KLHL11, KLHL18, KLHL21, KLHL25, KLHL26, KLHL32, KLHL42, KLHL6, KLRF2, KLRG2, KMT2B, KPNA4, KRABD3, KRT19, KYAT1, KYAT3, KYNU, L1CAM, L3MBTL3, LAMB3, LAMP1, LAMP2, LAP3, LARGE1, LARP1B, LAS1L, LAT2, LCLAT1, LCT, LDAH, LDLRAD4, LDLRAP1, LDOC1, LEPROT, LETMD1, LGALS3BP, LGALS8, LIF, LIG3, LIN7A, LIN7B, LIPE, LLGL2, LMBR1, LMBR1L, LMF2, LMLN, LMO2, LMTK1, LONRF1, LPAR2, LPXN, LRATD2, LRCH4, LRG1, LRIF1, LRP10, LRP5, LRPPRC, LRRC3, LRRC42, LRRC57, LRRC59, LRRC8A, LSG1, LSM11, LSM14A, LTA4H, LTBP4, LTBR, LTC4S, LTN1, LUZP1, LY6E, LY6G5C, LY6H, LY86, LY9, LYAR, LYN, LYPLA1, MACIR, MAEA, MAFF, MAGED1, MAGEH1, MAGI3, MALSU1, MALT1, MAMLD1, MAMSTR, MAN1A1, MANSC4, MAOA, MAP2, MAP2K4, MAP2K6, MAP3K15, MAP3K6, MAP3K7, MAP3K7CL, MAP3K8, MAP4K2, MAP4K4, MAP7D2, MAPK8IP3, MAPK9, MAPKAP1, MARCHF5, MARCKSL1, MAX, MBD1, MBNL2, MBTPS1, MCL1, MCM9, MCMBP, MCUR1, MDC1, MDK, MDM2, ME1, MECR, MED15, MED29, MED31, MET, METTL1, METTL14, METTL18, METTL25, METTL5, METTL6, MEX3B, MFN1, MFSD11, MFSD12, MGAM, MGAT2, MID1IP1, MIDEAS, MIDN, MIER1, MIIP, MINDY1, MINDY2, MIS18A, MISO1, MKLN1, MKS1, MLC1, MLLT6, MLXIP, MMS22L, MNDA, MNT, MOB3A, MOCS3, MORC3, MORF4L1, MOV10, MPDU1, MPHOSPH6, MPP1, MPP7, MPPE1, MPST, MPZL1, MRAP2, MRE11, MROH1, MROH8, MRPL10, MRPL39, MRPL46, MRPL49, MRPS10, MRPS18B, MRPS22, MRPS5, MS4A7, MSH6, MSN, MSR1, MSRB2, MSRB3, MTA2, MTBP, MTFMT, MTFP1, MTHFR, MTMR2, MTMR9, MTRES1, MTRF1L, MUC1, MUC5AC, MUL1, MUTYH, MVB12B, MX1, MX2, MXD3, MYBPC3, MYCL, MYD88, MYH11, MYLIP, MYO16, N4BP1, NAA35, NAB1, NACAD, NAGLU, NALF2, NAPA, NBN, NCAPD3, NCBP1, NCKAP5L, NCOA1, NCOA2, NCOA3, NCR2, NCR3LG1, NCSTN, NDEL1, NDUFAF5, NDUFAF6, NDUFB6, NEDD4, NEK3, NEK7, NEK8, NEMP2, NEURL3, NFATC1, NFE2L1, NFE2L2, NFKB1, NFKB2, NFKBIA, NFKBIE, NFS1, NFX1, NGLY1, NHSL3, NIBAN1, NICN1, NIPA1, NIPSNAP2, NISCH, NKTR, NLRC3, NLRC5, NLRP1, NLRP3, NMI, NMNAT1, NMT1, NMUR1, NNT, NOA1, NOD2, NOM1, NOP9, NOTCH1, NOTCH3, NOXO1, NPHP3, NPM2, NPR1, NPR2, NPRL3, NPTN, NR2C1, NR2C2AP, NR3C1, NR4A1, NR4A2, NRBF2, NRBP1, NRDE2, NRF1, NRXN2, NSF, NSL1, NSMF, NSRP1, NSUN6, NT5C2, NTAN1, NTHL1, NTPCR, NUAK2, NUCB1, NUCLEOLIN, NUDT1, NUDT4, NUDT9, NUP153, NUP205, NUP37, NUP62, NUS1, OAS1, OAS2, OAS3, OASL, OAT, OCIAD2, OGFOD1, OGFR, OLFML3, OLR1, OPN3, OPTN, OR51E2, ORC1, ORC2, ORC4, ORC6, OSBP2, OSBPL11, OSBPL9, OSGEPL1, OSM, OSTF1, OSTM1, OTUD4, OVGP1, OXCT1, OXER1, OXSM, P2RX7, P2RY1, P2RY11, P2RY14, P2RY6, P4HA3, PABIR3, PACSIN3, PAF1, PAFAH1B1, PAFAH2, PAIP1, PAK1, PAK1IP1, PAK2, PANK4, PANX1, PAQR8, PARG, PARM1, PARN, PARP11, PARP12, PARP14, PARP15, PARP4, PARP8, PARP9, PARVG, PAX8, PAXBP1, PBX2, PCBP1, PCDHGA4, PCDHGA7, PCGF5, PCGF6, PCM1, PCNA, PCNX1, PCNX3, PCNX4, PCSK7, PCTP, PDCD1LG2, PDCD5, PDCL, PDE12, PDE1B, PDE2A, PDE4B, PDE6C, PDGFB, PDGFRB, PDIA3, PDIA4, PDIA6, PDZK1, PELI1, PERM1, PES1, PEX11A, PEX11B, PEX16, PEX5, PGAP2, PGBD2, PGM1, PGM2L1, PGPEP1, PHEX, PHF10, PHF11, PHF20L1, PHF8, PHKA1, PHKG2, PHTF1, PHTF2, PIGN, PIGT, PIK3AP1, PIK3C2A, PIK3CA, PIK3CD, PIK3CG, PIK3IP1, PIK3R6, PIM1, PIP4K2C, PIWIL4, PJA2, PKD1L3, PKP4, PLA1A, PLAA, PLAGL2, PLBD1, PLCB2, PLCB3, PLCG2, PLD2, PLEKHA6, PLEKHF2, PLEKHG3, PLEKHM1, PLEKHM2, PLEKHN1, PLEKHO2, PLK3, PLOD3, PLPBP, PLPP7, PLSCR5, PMCH, PML, PMM1, PMM2, PNN, PNPT1, PNRC1, POGLUT2, POLA2, POLB, POLD1, POLDIP2, POLDIP3, POLR1G, POLR3G, POPDC2, PORCN, PPA1, PPEF2, PPFIA3, PPM1B, PPM1F, PPP1R16B, PPP2R2A, PPP2R2D, PPP2R5D, PPP3CA, PPP4R3B, PPP6R1, PPT1, PRADC1, PRDM15, PRIM1, PRIM2, PRKACA, PRKAR1A, PRKCB, PRKCD, PRKCZ, PRKRIP1, PRMT2IP, PRNP, PRPF3, PRR5, PRR5L, PRRC1, PRRC2A, PRRC2B, PRSS27, PRSS57, PRUNE2, PSD, PSD2, PSD4, PSEN2, PSMA5, PSMB10, PSMB2, PSMB8, PSMB9, PSMD5, PSME1, PSME2, PSME3IP1, PSTK, PTBP3, PTCH2, PTGER2, PTGES3, PTGS2, PTK2, PTK2B, PTP4A1, PTPN11, PTPN6, PTPRB, PWWP2B, PXK, PXMP2, PYROXD1, QTRT1, R3HCC1L, RAB11FIP4, RAB21, RAB29, RAB32, RAB37, RAB3GAP1, RAB43, RAB5B, RAB5C, RAB7A, RAB8A, RAB9A, RABEPK, RABL3, RAC2, RAD50, RAD52, RANBP2, RANBP3, RANBP9, RASAL1, RASAL3, RASEF, RASGEF1A, RASGEF1B, RASL11A, RASSF2, RASSF5, RAVER1, RBBP6, RBBP7, RBBP8, RBBP9, RBCK1, RBM11, RBM19, RBM22, RBM25, RBM26, RBM3, RBM43, RBM45, RBMX, RBP1, RBP7, RBSN, RCC2, RCN2, RDH5, RDM1, RECQL, REEP5, RELA, RELL1, RELT, REPS1, RERE, RET, RETSAT, REV3L, RFC3, RFC5, RFFL, RFX5, RGL2, RGMB, RGN, RGS1, RGS11, RGS14, RGS19, RGS2, RGS22, RGS3, RHBDD1, RHBDF2, RHBDL1, RHBDL2, RHEB, RHEX, RHOD, RHOT2, RIBC1, RIC3, RICTOR, RIF1, RIGI, RIMOC1, RIN2, RINL, RIPK1, RIPK2, RIPOR3, RMI1, RMP64, RNF114, RNF115, RNF138, RNF139, RNF144A, RNF168, RNF169, RNF19A, RNF20, RNF213, RNF220, RNF41, RNF6, RNFT1, RNFT2, RNPEP, ROM1, RORA, RPGRIP1L, RPL3L, RPS6KA2, RPS6KA3, RPS6KA5, RPS6KB2, RPUSD3, RRM2B, RRS1, RSAD2, RSBN1L, RSRC2, RTN4, RTN4IP1, RTP3, RTP4, RUFY1, RUFY3, RUNDC1, RUNX3, RWDD2A, RWDD3, S100A16, SACK1A, SACK1G, SAMD10, SAMD15, SAMD9L, SAMHD1, SARM1, SASS6, SAT1, SBF2, SBNO1, SBNO2, SC5D, SCAF11, SCARB1, SCARB2, SCEL, SCFD1, SCLT1, SCML1, SCO2, SCUBE1, SCYL1, SCYL2, SDAD1, SDHC, SEC24C, SEC31A, SEC61A2, SECTM1, SELL, SELPLG, SEMA3C, SENP1, SENP8, SEPHS1, SERINC3, SERINC5, SERPINB2, SERPINB7, SERPINE1, SERPINF1, SESN1, SESN2, SETD1A, SETD6, SETDB1, SEZ6L2, SF3A1, SF3A3, SF3B1, SFMBT1, SFXN4, SGO1, SGSM2, SGSM3, SGTB, SH2B3, SH2D1A, SH2D3C, SH3BP2, SH3GLB1, SH3GLB2, SH3RF1, SHC1, SHFL, SHLD2, SHMT1, SHPK, SIAH2, SIDT1, SIDT2, SIGLEC1, SIGMAR1, SIMC1, SIRAL1, SKA2, SKIL, SLC10A3, SLC10A6, SLC11A2, SLC12A2, SLC12A4, SLC12A7, SLC15A3, SLC16A5, SLC16A6, SLC16A9, SLC17A5, SLC17A9, SLC22A7, SLC25A14, SLC25A19, SLC25A23, SLC25A27, SLC25A28, SLC25A29, SLC25A3, SLC25A35, SLC25A37, SLC25A4, SLC25A40, SLC25A43, SLC25A48, SLC26A2, SLC26A6, SLC29A1, SLC2A12, SLC2A13, SLC2A9, SLC30A1, SLC30A4, SLC35A2, SLC35A4, SLC35B2, SLC35C1, SLC35D2, SLC35E2B, SLC35F6, SLC35G2, SLC36A4, SLC37A1, SLC37A3, SLC37A4, SLC38A2, SLC38A7, SLC39A1, SLC39A2, SLC41A1, SLC43A3, SLC45A4, SLC49A4, SLC5A10, SLC60A1, SLC67A2, SLC6A12, SLC71A1, SLC75A1, SLC7A5, SLC7A6, SLC8A1, SLC9A1, SLF1, SLIT1, SLK, SLTM, SLX4IP, SMAD4, SMAP1, SMARCA4, SMARCAL1, SMC2, SMCHD1, SMG5, SMIM12, SMIM24, SMPD3, SMUG1, SNAP23, SNAP29, SNCB, SNRK, SNRNP200, SNUPN, SNX11, SNX14, SNX20, SNX21, SNX22, SNX4, SNX6, SOAT1, SOAT2, SOCS1, SORD, SOS2, SOX30, SOX4, SP100, SPAG1, SPAG17, SPART, SPAST, SPATA31F1, SPC25, SPEF1, SPESP1, SPG11, SPG21, SPP1, SPRY1, SPRYD3, SQSTM1, SRBD1, SRCAP, SRF, SRGAP2, SRP54, SRP68, SRSF10, SRSF11, SRSF5, SSR1, ST14, ST7L, ST8SIA6, STAP1, STARD13, STARD3, STARD3NL, STARD5, STARD7, STARD9, STAT1, STAT2, STAT3, STAT5A, STAU1, STEEP1, STIM2, STING1, STK11IP, STK24, STK26, STK3, STK32C, STK36, STK38, STMN1, STN1, STOML1, STRAP, STRIP1, STRIP2, STT3A, STUB1, STX11, STX12, STX17, SUFU, SUN1, SUOX, SUPT4H1, SUPT5H, SUPT6H, SUPT7L, SUSD6, SYAP1, SYNE1, SYNE3, SYNJ2BP, SYS1, SYT8, SYTL3, TAB2, TAB3, TACC2, TAF1A, TAF1B, TAF1D, TAF4B, TAF5, TAF6, TAF8, TAF9B, TAGAP, TAGLN, TAMM41, TAP1, TAPBP, TAPBPL, TARBP1, TARS3, TASL, TATDN1, TATDN3, TBC1D1, TBC1D12, TBC1D16, TBC1D25, TBC1D2B, TBC1D30, TBC1D31, TBCE, TBK1, TBX6, TCAF2, TCF4, TCN1, TCP11L2, TCTN2, TCTN3, TDP2, TDRD1, TDRD15, TDRD3, TDRD7, TECR, TEDC2, TEKT2, TENM3, TENT2, TENT4A, TENT4B, TENT5A, TEP1, TERF1, TERF2IP, TET2, TEX10, TFB1M, TFE3, TFEC, TFF1, TFG, TGDS, TGFB2, TGIF2-RAB5IF, THAP1, THAP8, THEMIS2, THRA, THYN1, TIFA, TIFAB, TIMM9, TIRAP, TK2, TLCD1, TLE3, TLE4, TLK2, TLN2, TLNRD1, TLR2, TLR7, TM7SF2, TM7SF3, TMBIM1, TMBIM6, TMC5, TMCC3, TMED3, TMED8, TMEM107, TMEM109, TMEM131L, TMEM140, TMEM141, TMEM150B, TMEM150C, TMEM161A, TMEM164, TMEM185A, TMEM185B, TMEM204, TMEM229B, TMEM248, TMEM268, TMEM273, TMEM38A, TMEM39B, TMEM62, TMEM71, TMEM86B, TMEM97, TMIGD2, TMPRSS2, TMPRSS9, TMUB2, TMX4, TNC, TNFAIP2, TNFAIP3, TNFAIP6, TNFRSF13B, TNFRSF14, TNFRSF1A, TNFSF10, TNFSF11, TNFSF13B, TNFSF14, TNFSF15, TNIP1, TNIP3, TNPO1, TOB1, TOP1, TOR1AIP1, TOR1B, TOR3A, TOX4, TP53I13, TPD52, TPM2, TPST2, TRABD2A, TRAF1, TRAF2, TRAF3IP3, TRAF7, TRAFD1, TRANK1, TRAPPC11, TRAPPC4, TREML2, TREX1, TRIB1, TRIM13, TRIM21, TRIM22, TRIM25, TRIM3, TRIM33, TRIM36, TRIM37, TRIM38, TRIM4, TRIM44, TRIM5, TRIM56, TRIM66, TRIM69, TRMO, TRMT10B, TRPC1, TRPM5, TRPV2, TRPV4, TSC2, TSC22D2, TSC22D3, TSFM, TSGA10, TSPAN17, TSPAN2, TSR1, TSTD2, TTC13, TTC14, TTC17, TTC21B, TTC29, TTC31, TTC33, TTC38, TTC39C, TTC4, TTC9C, TTI2, TTLL1, TTLL6, TTPAL, TUBG2, TVP23A, TXN2, TXNDC11, TXNDC16, TXNIP, TXNL4B, TYK2, TYW2, UBA2, UBA6, UBA7, UBAC2, UBASH3B, UBE2A, UBE2G1, UBE2L6, UBE2Q1, UBE2Z, UBE3A, UBE3B, UBE4B, UBR1, UBR2, UBTD2, UBXN1, UCK2, UEVLD, UFSP2, UGCG, UGP2, UNC45B, UPRT, UQCC1, USB1, USF1, USP12, USP14, USP15, USP19, USP22, USP25, USP27X, USP3, USP35, USP4, USP42, USP47, USP51, USP6NL, USP8, UTP4, UVRAG, UVSSA, VAC14, VAMP5, VAPA, VAPB, VASH2, VAV3, VCAN, VCPIP1, VDR, VEGFB, VGLL4, VIL1, VMA22, VMP1, VPS11, VPS13A, VPS13C, VPS25, VPS26C, VPS37A, VPS4B, VPS54, VPS8, VRK1, VRK2, VTA1, VWA5A, VWA5B2, VWCE, WARS1, WAS, WBP1L, WDFY1, WDHD1, WDR19, WDR25, WDR33, WDR4, WDR41, WDR44, WDR45B, WDR5, WDR53, WDR55, WDR6, WDR77, WDSUB1, WDTC1, WIPF1, WIPF3, WNK1, WRNIP1, WSB2, WWP1, WWP2, XBP1, XPNPEP2, XPO1, XRCC1, XRCC6, XYLB, XYLT1, YAE1, YAF2, YDJC, YPEL1, YTHDF2, YWHAG, YWHAQ, YWHAZ, ZBP1, ZBTB18, ZBTB2, ZBTB22, ZBTB46, ZBTB47, ZBTB48, ZBTB49, ZBTB9, ZC3H10, ZC3H12A, ZC3H3, ZC3H4, ZC3HAV1, ZCCHC17, ZCCHC2, ZDHHC16, ZDHHC3, ZDHHC9, ZEB1, ZFAND4, ZFAT, ZFHX2, ZFP36, ZFP62, ZFP69, ZFP90, ZFYVE1, ZFYVE19, ZFYVE27, ZMYM2, ZMYM6, ZNF140, ZNF142, ZNF143, ZNF174, ZNF175, ZNF182, ZNF185, ZNF19, ZNF197, ZNF211, ZNF213, ZNF227, ZNF276, ZNF292, ZNF300, ZNF317, ZNF331, ZNF335, ZNF341, ZNF354A, ZNF354B, ZNF382, ZNF383, ZNF407, ZNF449, ZNF461, ZNF512B, ZNF514, ZNF529, ZNF532, ZNF549, ZNF555, ZNF565, ZNF582, ZNF597, ZNF615, ZNF618, ZNF628, ZNF641, ZNF654, ZNF692, ZNF710, ZNF711, ZNF746, ZNF750, ZNF75D, ZNF774, ZNF777, ZNF879, ZNFX1, ZNRF1, ZNRF3, ZP1, ZSCAN20, ZSWIM4, ZSWIM7, ZW10

Column: mmc6.xlsx-TableS5-Unnamed_1
Caption: with increased granularity. We performed MEGENA on the transcriptomic data corresponding to each sex (**Tables S5**)  Table S5. Female ferrets: MEGENA network module composition, related to Figure 4
Genes (389): ABCB6, ABI3, ACSL1, ADD2, AGO2, AHSP, AKT2, AKT3, ALAD, ALAS2, ALDH1A2, AMFR, ANK1, ANP32E, ANXA13, AP1M2, AP2A1, AP2A2, AP2M1, APOBEC3H, AQP1, ARL15, ARL4A, ASB1, ASCC2, ASIC4, ATG4D, ATOX1, ATP5F1B, ATP5IF1, ATP5ME, ATP5MJ, ATP6V0D2, ATP9B, BCL2L1, BECN1, BICD1, BIRC2, BLVRB, BPGM, BSCL2, BSDC1, BTN1A1, BTRC, C11orf71, C9orf78, CA2, CACNA2D3, CALCOCO1, CARHSP1, CCDC28A, CCNDBP1, CDC34, CDH13, CDIP1, CDK2AP1, CDKL1, CDKN2C, CDKN2D, CDKN3, CDR2, CENPA, CENPQ, CEP83, CERS5, CFAP68, CHKA, CHMP4B, CLCN6, CLDN15, CLIC2, CLUH, CMAS, CMC2, CNBP, CNPPD1, COPE, COX6B1, CPOX, CRAT, CSDE1, CST6, CTNNBL1, CTSE, CUL4A, CYB5A, CYP4B1, DCAF12, DCAF6, DCUN1D1, DMAC2L, DMTN, DNAJA4, DNAJB2, DNAJB6, DPP4, DUSP14, DYNLL1, DYRK3, E2F2, ECH1, EIF2AK1, EIF3B, EIPR1, ELAVL1, ELMO3, ELOB, ENDOD1, EPB41, EPB41L4A, EPB42, ERAL1, ERMAP, EXD2, FAM117A, FAM149B1, FAM167A, FAM180B, FAXDC2, FBXO31, FBXO9, FECH, FIS1, FKBP8, FN3KRP, FRRS1, GABARAPL2, GATA1, GCAT, GCH1, GCLM, GDF11, GFPT2, GHITM, GID8, GLDC, GLI1, GLMP, GLRX5, GLUL, GLYATL2, GNA12, GNAI1, GNG3, GNL3L, GPR146, GPT, GPX1, GUK1, H2AC25, HAGH, HAX1, HBB, HBQ1, HBS1L, HBZ, HDHD3, HEBP1, HECTD2, HIPK1, HMBS, HNRNPM, HNRNPUL1, HPCAL1, HSPB6, HYAL3, IDH3G, IFRD2, IFT74, IKZF1, ILRUN, ISCA1, JAZF1, KAT2B, KEL, KIFAP3, KLF1, KLF9, KRCC1, LDHD, LGALS1, LIAT1, LRP12, LRRC28, MACO1, MARCHF2, MARCHF3, MARK3, MBOAT2, MEA1, MED28, MEMO1, MFF, MFHAS1, MGLL, MGST2, MICAL2, MIEF2, MIF, MIMS2, MINPP1, MKRN1, MPND, MPP2, MRPL14, MRPL18, MRPL54, MRPS21, MXI1, MYBPHL, NAA30, NANP, NAP1L4, NARF, NCBP2, NCOA4, NDUFA8, NDUFB9, NDUFS3, NDUFS8, NECTIN1, NEU2, NFIX, NGEF, NME4, NMNAT3, NOSTRIN, NPAS1, NQO1, NSD2, NT5C3A, NUCKS1, NUDT6, NUP214, NUP50, ODC1, OR2G6, OTUD5, PABPC3, PAM16, PAQR9, PCBP2, PDAP1, PDE11A, PFKM, PGF, PHOSPHO1, PIGU, PINK1, PIP5K1B, PITHD1, PKLR, PLCL2, POLR2F, PON2, PON3, POU2F1, PPL, PPM1A, PPP1CB, PPP1R11, PRDX2, PSMB4, PSMC3, PSMD4, PSMD8, PSMF1, PTDSS1, PTPA, PTPRN, PYY, R3HDM4, RAB3IL1, RAD23A, RANBP10, RAP1A, RASSF1, RBM38, RBX1, RCBTB1, REC114, RHBDF1, RIOK3, RMND5A, RNF10, RNF11, RNF123, RNF14, RNF181, RNF19B, RRM2, RUNDC3A, SAP18, SCGB1A1, SEC62, SELENOS, SEPTIN4, SERTAD2, SESN3, SHISA5, SLC25A1, SLC25A21, SLC25A39, SLC2A8, SLC38A5, SLC43A1, SLC44A2, SLC4A1, SLC6A9, SLIRP, SMAD9, SMTNL1, SMYD1, SNCA, SNRPC, SNX3, SOD1, SORBS1, SOX6, SPECC1, SPHK1, SPINK4, SPTA1, SPTB, SRA1, SSX2IP, ST6GALNAC1, ST6GALNAC2, STAU2, STK11, STOML2, STRADB, SULT1C4, TAGLN3, TALDO1, TBCEL, TENT5C, TFDP2, TKT, TMCC2, TMOD1, TMT1A, TPT1, TRAIP, TRIM10, TRIM58, TROAP, TSG101, TSPAN13, TSPAN33, TSPO2, TSPYL1, TUBA4A, TUBB4A, TUBB4B, TXNDC17, TXNL1, UBA52, UBAC1, UBAP2, UBB, UBE2E3, UBE2O, UBE2R2, UBXN6, UCP2, UFD1, UQCRQ, UROD, USF2, USP20, USP7, UST, VAMP8, VDAC3, VPS45, WBP2, WDR45, WDR83OS, WFDC1, YBX1, YOD1, ZACN, ZBTB21, ZBTB44, ZFAND6, ZG16, ZMAT2, ZNRD2
